Paper: PMC9233446
Gene lists read by software from the paper's tables and supplementary files (Rummagene). Names were converted to human gene symbols, whatever the organism studied; row order is not kept.

Column: zns5021.nxml--Abbreviation
Caption: 2A,B. We included male, virgin female, and lactating female mice in our study (see **Table 2**)  Nine functional circuits that are connected with Oxt neuronsMSLSMEPOSPAAUDVISCCA2ACAMPN
Genes (5): MTR PRSS27 LIAS SFTPA1 CA2
